Source: Rummagene, which extracts columns of genes from supplementary tables. Genes are given as human symbols even where the study used another organism, and not in the table's order.

Genes (11): ABCB4 TIMP1 ABCC4 CYP7A1 ABCC3 NR0B2 ABCB11 IL6 SLC10A1 CYP27A1 NR1H4
Column: 12906_2026_5497_MOESM1_ESM.docx-0-Genes

Paper: PMC13718183
